Gene lists read by software from the paper's tables and supplementary files (Rummagene). Names were converted to human gene symbols, whatever the organism studied; row order is not kept.

Genes (32): ATP10A, BNIPL, CD244, CD247, CDH1, DDX19A, DIS3L, FAH, GJA5, GUCY2D, MYL4, OSBPL3, PPP1R16A, RFX5, RHAG, SERP2, SH3YL1, SLC28A1, SLC6A20, SLC6A7, SPATA31G1, SYTL4, TDRKH, TMTC4, TNFRSF19, TTC28, TTC39B, TULP2, TXK, UBE3C, UTP15, VEGFC
Column: Table_2.docx-0-Genes
Caption: predicted and 17 genes associated with FVC% predicted were selected for further analysis ( **Supplementary Tables 2**)  Click here for additional data file

Genes (975): A2ML1, AAK1, ABCA1, ABCA3, ABCC12, ABCC4, ABCG4, ABHD10, ABHD17A, ACAD9, ACAN, ACTC1, ACTL7B, ACTR2, ADAM11, ADGRF4, ADGRG5, ADHFE1, ADRA1D, ADRA2A, ADRB3, ADSL, AFG3L2, AHSP, AICDA, AKR1B1, ALAS2, ALCAM, ALG8, ALLC, ALOX12, ALPL, ALPP, AMBN, AMELX, AMER3, AMOT, ANKLE1, ANKRD45, ANTXR2, AP5B1, APELA, APOO, AQP7, AQP8, ARB2A, ARG2, ARHGAP24, ARHGAP35, ARL16, ARMC5, ARMCX6, ARTN, ASCL4, ASPNAT, ATF7, ATL1, ATP10A, ATP2C2, ATP5MC2, ATR, ATXN7L1, ATXN7L3, AZGP1, B4GALNT2, B4GALT7, BBS1, BCL2L14, BEND3, BEND7, BFSP1, BICDL2, BIN1, BLID, BLMH, BLOC1S4, BMP6, BMS1, BNIP5, BNIPL, BOD1, BOD1L1, BSN, BTBD2, BTBD6, BUD13, C11orf42, C12orf75, C16orf96, C1orf105, C1orf50, C1orf54, C20orf173, C22orf42, C2orf42, C5AR1, CA1, CAB39L, CABP1, CACNA2D4, CACNG7, CALD1, CAMK2A, CAPN12, CASP9, CATSPERZ, CAV2, CBL, CBX2, CC2D2A, CCDC107, CCDC125, CCDC13, CCDC137, CCDC158, CCDC169, CCDC28B, CCDC70, CCDC77, CCDC92, CCL17, CCL3, CCL5, CCM2L, CCN4, CCNL2, CCT4, CD226, CD244, CD247, CDC25C, CDC50A, CDC50B, CDH1, CDH10, CDH5, CDK14, CDK4, CDK5R2, CDKAL1, CDSN, CELF3, CENPV, CEP170B, CEP57L1, CEP83, CEP97, CER1, CFAP44, CFAP96, CHD1L, CHRDL1, CHRM1, CHRND, CHST8, CINP, CLCN2, CLDN4, CLPTM1L, CLSTN2, CNDP1, CNOT11, CNR2, CNTN2, CNTNAP3, COL4A6, COL6A5, COL9A2, COQ10A, COX4I2, COX6B2, COX7A1, CPAP, CPNE3, CR1L, CRACR2B, CRELD1, CRIP3, CRISPLD2, CRYGA, CSDC2, CSKMT, CT83, CTBP1, CUL4B, CYP26A1, CYP2F1, CYP2J2, CYP3A5, CYP4B1, CYP4Z1, DAO, DCAF4, DCAF5, DCDC2B, DCLRE1A, DCPS, DCTD, DDX10, DDX19A, DDX51, DDX55, DEAF1, DEFA6, DES, DHDH, DIS3L, DISP1, DLL4, DLX4, DMP1, DNAI7, DNAJB4, DNAL1, DOC2A, DQX1, DRC2, DRC5, DRD3, DRP2, DSC2, DSG1, DSG3, DUS3L, DYRK1A, EBF3, EBP, ECHDC2, EDF1, EEF1AKMT2, EEF1D, EGF, EIF2B2, EIF4E3, ENDOD1, EPB42, EPHA10, EPHX3, ERMAP, ERO1A, ESAM, ESR2, ETV1, ETV2, EXOSC10, EXT2, EZHIP, F2, F7, FABP6, FABP9, FAH, FAM163B, FAM20A, FAM221A, FARS2, FASLG, FASTKD2, FAXC, FBN3, FCGBP, FDCSP, FGD1, FGF14, FGF17, FGF18, FGFRL1, FHAD1, FHL1, FITM1, FMO3, FOXA2, FOXB1, FOXI1, FOXN1, FRRS1L, FUS, G6PC2, G6PC3, GABBR2, GABRR1, GADD45GIP1, GALNT12, GALNT6, GALNTL6, GARIN2, GARIN3, GAS2, GAS2L2, GBP2, GBP6, GBX1, GBX2, GCFC2, GCKR, GCM1, GCSAM, GDI1, GDPD2, GDPD5, GEMIN2, GEMIN8, GFRA4, GGCT, GGN, GGT6, GGTA1, GIT2, GJA5, GJD2, GLI2, GLIS1, GLIS2, GLT8D2, GLYAT, GNAT1, GNB3, GNG4, GNGT2, GNLY, GOLIM4, GOLM1, GOSR2, GOT2, GP1BA, GP5, GPAM, GPR143, GPR150, GPR17, GPR173, GPR174, GPR179, GPR27, GPR52, GPX2, GRAP2, GRB2, GRIK5, GRIN2A, GSX2, GUCY1B1, GUCY2D, GXYLT2, GYG1, GYPB, H2BC26, H3-4, H4C6, HAAO, HAO2, HAP1, HARS1, HBB, HBM, HCRT, HCRTR1, HCRTR2, HDAC10, HDC, HEBP2, HELLS, HES6, HES7, HEXIM2, HEYL, HGD, HIF3A, HLA-DPB1, HMBOX1, HMGN3, HMX2, HNF1A, HNF4A, HORMAD2, HOXB6, HOXC9, HRH2, HSCB, HSP90AB1, HSPH1, HTR5A, HYDIN, IDH3B, IFIT1B, IFNAR2, IFNW1, IFRD2, IL17RC, IL9R, ILDR1, ILF2, ILKAP, IMP4, INPP5B, INSL5, INSM1, INSYN2B, IPMK, IQCF6, ISX, ITGB5, IZUMO1R, JAM2, KCNC4, KCNJ4, KCNJ5, KCNK16, KCTD16, KDM5C, KERA, KIAA1586, KIF1A, KIF5C, KLHL40, KLK12, KLK14, KLRD1, KREMEN1, KRT13, KRT18, KRT76, KRTAP1-5, KRTAP10-1, KRTAP10-5, KRTAP12-2, KRTAP13-3, KRTAP21-2, KRTAP5-1, KRTAP5-3, KRTDAP, L3MBTL1, LACC1, LAMP2, LANCL3, LBR, LCE1F, LCE4A, LDB1, LECT2, LEFTY1, LGALS4, LIF, LILRA3, LIPC, LIPN, LLGL2, LMNB1, LOC730098, LPGAT1, LRCH4, LRRN2, LRRTM3, LSM1, LSS, LTBP1, LUC7L, LY6G6C, LYN, LYVE1, MAN2B2, MAP1LC3C, MAP7D2, MAPK12, MASP1, MATK, MBD3L5, MCCD1, MCEMP1, MCM3AP, MCM7, MCUR1, MDH1B, ME3, MEIS3, MEOX1, MESD, METTL18, MFGE8, MFN2, MIGA2, MIS12, MLH3, MLLT11, MMRN1, MOGAT3, MON1A, MORN5, MPRIP, MRM3, MRPL1, MRPL37, MRPL41, MRPS17, MRPS2, MRPS30, MRPS33, MRS2, MRTO4, MSANTD2, MSANTD3, MSR1, MST1, MST1R, MTERF3, MTF1, MYBPC2, MYH10, MYL4, MYLK2, MYO19, MYOZ1, MYT1, MYZAP, NAALADL2, NANOS2, NANOS3, NBAS, NCKAP1, NCOA1, NCR3, NCSTN, NDFIP2, NDUFA10, NDUFA12, NDUFAF4, NDUFAF8, NDUFS7, NDUFV1, NEURL1B, NEUROD2, NFASC, NGDN, NHEJ1, NHLH1, NHP2, NIT2, NKG7, NKX6-3, NLRP4, NLRP5, NME3, NMNAT2, NOL8, NOLC1, NOPCHAP1, NPAS4, NPHP1, NPHS1, NR2C2AP, NR2E1, NRN1, NRP1, NSD3, NSUN4, NT5C, NTRK2, NUCB1, NUCLEOLIN, NUDC, NUDT9, NUP210, NYAP1, ODAM, ODC1, ODF1, ODF2, OLIG3, OPALIN, OR10A2, OR10H5, OR10S1, OR11H6, OR14I1, OR1L4, OR2A14, OR2AG1, OR2T27, OR3A2, OR4A5, OR4C13, OR4C16, OR4D10, OR4K14, OR4P4, OR4X1, OR51A7, OR51E1, OR51E2, OR52A5, OR52N1, OR56A4, OR5B3, OR5D16, OR5K4, OR5W2, OR6C4, OR6K6, OR6T1, OR6X1, OR6Y1, OR7E24, OR8B8, OR8G1, OSBPL3, OSBPL8, OSGIN2, OSTN, OTOF, OTOP3, OTUD3, P2RY12, PABPC5, PALM, PAQR5, PARP2, PARP9, PAX4, PBDC1, PCDHA7, PCDHB13, PCDHGA11, PCK1, PCNT, PCNX1, PCOLCE, PDCD1, PDE6G, PDGFRB, PDLIM4, PDRG1, PEAR1, PERM1, PEX12, PFAS, PFKFB3, PHF21A, PHKA1, PHOX2B, PIAS3, PIGT, PKD1L3, PKHD1, PLA2G2D, PLAC9, PLB1, PLBD2, PLEKHG4, PLSCR5, PLXNA3, PNMA1, PODN, POLR1C, POLR2D, POLR2J, POLRMT, POM121L2, POTEA, POU1F1, PPIH, PPP1R16A, PPP4R2, PRAMEF8, PRDM14, PRDM5, PRDM7, PRELID2, PRELID3A, PRICKLE2, PRKAG3, PRKCSH, PROB1, PROSER3, PRPH2, PRR35, PRR5, PRRG3, PRRG4, PRRX1, PRRX2, PSKH2, PSMC3, PSMG3, PSTK, PTCD2, PTCHD4, PTH, PTPRA, PUM3, PXK, PXT1, PYGM, QTRT1, RAB11B, RAB25, RAB27B, RAB35, RAB39A, RAB5B, RAG2, RALGAPA2, RANBP3L, RAPGEFL1, RASGRF2, RASL10B, RBM28, RBP1, RBP4, RBP5, RCCD1, RELN, REM1, RETNLB, REXO4, RFX4, RFX5, RHAG, RIBC2, RIMS2, RING1, RIOX1, RNF10, RNF182, RNF40, RPAP1, RPGRIP1L, RPL11, RPL13, RPL23, RPL39L, RPS29, RRM2B, RRP15, RRP7A, RSPH10B2, RTL1, RTL9, RTP3, S1PR5, SAA2, SAAL1, SAXO6, SCARA3, SCFD2, SCGB1D4, SCN4A, SDC3, SDK1, SDR16C5, SDR39U1, SERP2, SERPINB1, SERPINB6, SERPINC1, SERPINE2, SESN3, SET, SETD4, SFTPB, SFXN5, SGCA, SH3RF3, SH3YL1, SHANK2, SIGLEC12, SKIC2, SLAMF9, SLC12A7, SLC12A8, SLC16A5, SLC18A2, SLC19A3, SLC22A14, SLC24A3, SLC25A30, SLC25A38, SLC25A48, SLC26A8, SLC28A1, SLC2A10, SLC2A4, SLC30A3, SLC35G3, SLC37A3, SLC39A12, SLC39A14, SLC4A1, SLC6A2, SLC6A20, SLC6A7, SLC7A2, SLC8A3, SLCO1B1, SLX4, SMIM2, SMO, SNRNP40, SNRPE, SOCS7, SOHLH1, SOWAHA, SOWAHB, SOWAHC, SOX6, SP9, SPAG16, SPANXD, SPATA31G1, SPATA7, SPG7, SPICE1, SPINK8, SPMIP2, SPNS2, SPON2, SPRR2B, SPRY4, SPTAN1, SRPK1, SRPRB, SRSF6, SRSF7, SSC5D, SSRP1, SSX2IP, ST3GAL3, STAB2, STPG1, SULF1, SULT1E1, SUN5, SV2B, SYNCRIP, SYT9, SYTL4, TACR1, TAL1, TAMM41, TAPBP, TARBP1, TARP, TAS1R2, TBC1D30, TBCCD1, TBL1X, TBX21, TBX5, TCTN3, TDRKH, TECRL, TEKT3, TENM4, TENT5C, TET1, TF, TGFA, TGOLN2, THG1L, THSD4, THY1, TIMM13, TIMM44, TIMM50, TIPIN, TKT, TLCD4, TLCD5, TLE5, TLN2, TLR6, TLX3, TM6SF2, TMCO4, TMED9, TMEM126A, TMEM126B, TMEM132A, TMEM160, TMEM17, TMEM184B, TMEM208, TMEM213, TMEM229A, TMEM239, TMEM278, TMEM41A, TMEM59L, TMTC4, TMX2, TNFRSF19, TNNC2, TNNT1, TNS4, TOE1, TOGARAM2, TOMM5, TOMM6, TOMM70, TPM2, TREM2, TREML4, TREX2, TRIAP1, TRIM32, TRIM67, TRIM72, TRPC5, TRPV6, TSLIG3A, TSPO2, TSPYL5, TTC27, TTC28, TTC39B, TTLL2, TTYH1, TULP2, TXK, UBE3C, UBE3D, UBFD1, UBTD1, UBXN10, UPF3A, UPF3B, UROS, USP43, UST, UTP15, UTP20, VAMP1, VASN, VEGFC, VENTX, VGF, VMA22, VWA5B1, VWA7, WASF2, WDR74, WFDC10A, WFDC12, WFDC2, WNT4, WRNIP1, WTIP, XIRP2, XKR5, XRRA1, YME1L1, ZBTB24, ZC3HC1, ZDHHC3, ZFTA, ZMYM1, ZNF19, ZNF263, ZNF276, ZNF337, ZNF398, ZNF467, ZNF486, ZNF497, ZNF521, ZNF532, ZNF541, ZNF568, ZNF664, ZNF687, ZNF69, ZNF747, ZNF800, ZNF804B, ZPBP2, ZYG11B
Column: DataSheet_1.xlsx-Sheet1-GSE132607
Caption: The significant correlations (p < 0.05) between genes and lung function are shown in **Supplemental Material 1**  The all significantly correlations with FVC% predicted and Dlco% predicted in the GSE38958, GSE132607, and GSE93606 datasets  Click here for additional data file

Genes (622): ABCC4, ABRA, ACAD10, ACAD9, ACP1, ACSL4, ACTR2, ADAMTS16, ADAMTS17, ADGRA3, ADRA2A, AFAP1, AFAP1L2, AFF1, AFG3L2, AGL, AIG1, AK5, AKNAD1, AKR1B1, ALLC, ALPK2, ALX3, AMELY, ANGPT4, ANKH, ANKRD22, ANKRD29, ANKRD45, ANLN, ANTXR2, ANXA9, AP3S1, AP5S1, APEX1, APOA4, APOL6, APOO, APP, APTX, ARB2A, ARFRP1, ARG1, ARG2, ARHGAP22, ARHGAP42, ARID4A, ARK2N, ARPC2, ARPIN, ATF7, ATF7IP, ATP2C2, ATP5MC2, ATXN10, ATXN7, BABAM1, BARHL2, BBOF1, BDNF, BET1L, BEX3, BLTP1, BMP6, BNIP5, BOD1L1, BPIFB6, C1GALT1, C1orf198, C3orf62, C5AR1, C6orf89, C9orf72, CABP1, CABYR, CACNA1S, CALHM5, CAMSAP1, CARMIL1, CATSPERZ, CAV1, CAV2, CCDC125, CCDC186, CCDC42, CCNE2, CD200R1, CD244, CD300C, CD79B, CD9, CDK4, CENPV, CEP44, CEP97, CERS4, CERT1, CFAP161, CFHR3, CHD1L, CHL1, CIAPIN1, CIRSR, CLDN23, CLEC2B, CLK4, CLPTM1L, CLYBL, CNN3, CNOT11, CNTN2, CPNE3, CRACD, CRYBG2, CRYL1, CRYM, CTTN, CXCL17, CYP2J2, CYP4F22, CYSLTR2, DAB2, DAO, DCAF4, DCAF4L1, DCAF5, DCP2, DCTD, DDX39A, DDX6, DENND6B, DGKA, DHDH, DICER1, DIMT1, DMP1, DMRT3, DNMBP, DNPH1, DNTT, DPCD, DPY19L3, DRD3, DUS3L, DYNLT1, EBLN2, EBPL, ECRG4, ECSIT, ECT2L, EDAR, EDDM3A, EEF1G, EFNA2, EGF, EIF3G, EMX2, EPB41L2, EPHX3, ERAS, ERBB4, ERLN, ESCO1, ETV1, ETV2, ETV7, FAH, FAM111A, FAM120AOS, FAM47A, FAM81B, FARS2, FARSB, FAS, FBL, FBLN5, FBXL15, FBXW7, FCGBP, FDX2, FGF23, FHAD1, FHIP2A, FHIT, FHL1, FN3KRP, FOXN2, FUS, FYB2, G6PC1, G6PC2, GABRR1, GALNT3, GALNT6, GBA3, GBP2, GBP5, GBP6, GCDH, GCFC2, GCSAM, GFI1B, GGT6, GGTA1, GIMAP6, GIT2, GKN1, GLT8D2, GMNC, GMPPB, GNAI3, GNAT1, GNG8, GOLGA1, GOLGA6L7, GOLM2, GP5, GPBP1, GPHN, GPR17, GPR85, GPX1, GPX5, GRAMD2B, GRAP2, GRB14, GRIP1, GSS, GSTO2, GTF2A1, GYG1, H2BC11, HAO2, HAT1, HAUS7, HDAC2, HEY2, HHATL, HK1, HLA-DPB1, HMGB2, HS3ST1, HSCB, HSP90AB1, IDH3B, IFIT2, IFRD2, IFT38, IFTAP, IGF2BP2, IGSF3, IL22RA1, IL31RA, IL3RA, ILRUN, IMPDH2, ITGB5, KCNMB4, KCNN2, KCTD9, KIF27, KIF2A, KLHDC10, KNL1, KRT18, KRT79, KRT83, KRT84, KRTAP10-2, KRTAP5-3, L3MBTL1, LAMC1, LAMP2, LAMP5, LANCL3, LBR, LCE4A, LCOR, LDLRAP1, LEFTY1, LENG9, LGALS12, LHFPL6, LHX3, LIPC, LIPN, LMBRD1, LPGAT1, LPP, LRRC36, LRRC42, LRRFIP1, LSM4, LSM7, LTB, LTBP1, LYN, LYSET, LYST, LYVE1, MAL2, MAPKAPK2, MARS2, MBTPS2, MCCC1, MCOLN3, MDM2, MEGF9, MFGE8, MFN2, MINDY2, MLH3, MLN, MLNR, MMRN1, MNX1, MPP7, MRC1, MRPL12, MRPL37, MRPS33, MRTO4, MSH4, MSR1, MTF1, MTFR1L, MXD4, MYB, MYCT1, MYH15, MYL3, MYO1B, MYO5C, MYSM1, MYZAP, NAV1, NCKAP1, NDFIP2, NDUFAF8, NDUFS7, NDUFV3, NEB, NECAB1, NEFM, NEIL2, NEK2, NGRN, NHEJ1, NHP2, NID1, NIT2, NLRP4, NME3, NOLC1, NPAP1, NPAS4, NR2C2AP, NSD1, NSUN4, NUDT17, NXPH2, NYAP1, ODF1, OLAH, OLIG1, OLIG2, OR10A3, OR1M1, OR4D10, OR4P4, OR51E2, OR52A5, OR52B4, OR5AS1, OR5M1, OR6K6, OR6S1, OR9A2, OST4, OTOF, OTUB1, OXA1L, P2RY12, P2RY13, PACRG, PAEP, PAPOLA, PARK7, PARP2, PARP8, PARP9, PATE3, PCDHB5, PDCD1, PDGFC, PDHA2, PDILT, PDX1, PDZD2, PEAR1, PER3, PFKFB2, PHF3, PHF6, PHIP, PHKA1, PIK3R1, PKDREJ, PKIA, PLCD1, PLCXD1, PLCZ1, PLEKHB1, PMPCB, PNMA1, POLB, POLR2E, POLR2J, POLR3C, POU1F1, PPM1A, PPM1B, PPP1R12A, PPP1R16A, PPP1R17, PPP4R2, PPTC7, PRKAR1B, PRPF19, PRRG4, PRSS21, PRXL2B, PSMC3, PSMD8, PTAR1, PTCRA, PTDSS1, PTGES3L, PTGS1, PTK2, PTPN22, PUS1, PXDNL, PYCR2, RAB38, RAB4A, RALGAPA2, RALGAPB, RANBP3L, RAPGEF3, RASGEF1A, RBP1, RC3H1, REXO4, RFESD, RGS10, RIBC1, RIMS2, RING1, RNASE10, RNPC3, ROCK1, RP2, RPL11, RPL18, RPL28, RPL29, RPL39, RPL7L1, RPS13, RPS15, RPS28, RPS5, RPS9, RRM2B, RSL1D1, RSPH10B2, RTL10, RTL8B, RXRB, SAA2, SAV1, SBF2, SCFD2, SEC13, SEMA4D, SERP2, SERPINB1, SERPINE2, SERPINF1, SF3B1, SF3B6, SFXN2, SFXN4, SGF29, SH3YL1, SIGLECL1, SIPA1L1, SLC12A7, SLC22A5, SLC23A1, SLC24A3, SLC25A30, SLC26A7, SLC35F3, SLC39A14, SLC43A1, SLC43A3, SLC6A20, SLC8A3, SLF1, SLMAP, SMIM5, SMTNL1, SNX10, SNX27, SOX3, SP100, SPAG7, SPAG9, SPATA7, SPDYA, SPINT2, SPIRE1, SRGAP3, SRPK1, SRPK2, SRR, SRSF6, ST13, STIP1, SULF1, SUSD6, SYT8, SYTL4, TACC1, TAF9B, TAL1, TAMM41, TAOK1, TAP1, TBATA, TCEA3, TCP10L, TDRP, TEKT3, TENM1, TENT4B, TESPA1, TGFBI, TGOLN2, THG1L, TIAM2, TIMM13, TLCD5, TLR6, TMA7, TMEM126A, TMEM17, TMEM176A, TMEM176B, TMEM215, TMEM229A, TMIGD2, TOMM22, TOMM70, TOPAZ1, TOPORS, TPGS1, TRUB2, TSC22D1, TSPAN4, TTC28, TTLL11, TUT7, TXNIP, UBE2J2, UBL4B, UBLCP1, UBR2, UBXN7, UCP3, UGGT1, UPF3B, UQCC5, USE1, UTP20, VCPIP1, VEGFC, VTI1B, VWA5B1, WASF2, WDR74, WHRN, WNT2, WWC2, XKR6, XRN1, ZBP1, ZBTB40, ZCCHC2, ZFP64, ZFR, ZKSCAN1, ZMYND10, ZMYND12, ZNF232, ZNF263, ZNF285, ZNF350, ZNF428, ZNF433, ZNF486, ZNF532, ZNF552, ZNF583, ZNF644, ZNF664, ZNF687, ZNF699, ZNF79, ZNF792
Column: DataSheet_1.xlsx-Sheet1-Unnamed_9

Genes (1275): AADAT, AARD, AASDHPPT, AASS, ABCA5, ABCA8, ABHD6, ABRAXAS1, ACAA2, ACMSD, ACTA2, ACTR3, ACTR3B, ACVR1C, ACVR2A, ADA2, ADAM2, ADAM33, ADAT3, ADGRA1, ADGRE1, ADGRF1, ADGRG7, ADIPOR1, ADSS2, AEBP2, AFAP1, AFF1, AGPAT4, AGPS, AHR, AHSG, AIG1, AJAP1, AK1, AK3, AK5, AKAP11, ALG10, ALG10B, ALG11, ALKAL1, ALOX15, AMIGO1, AMOTL2, ANAPC7, ANK3, ANKRD29, ANKRD36, ANKRD36B, ANKRD46, ANLN, ANXA13, ANXA5, ANXA6, AOAH, AP1S2, AP3M1, APEX1, APTX, ARAP2, ARHGAP20, ARHGAP24, ARHGAP39, ARHGAP42, ARHGAP5, ARHGEF39, ARHGEF5, ARHGEF6, ARID1A, ARL1, ARL4D, ARL5A, ARMC12, ARMH3, ARPP19, ARRB1, ARRB2, ASB7, ASB9, ASCC3, ASMT, ASRGL1, ATAD1, ATM, ATP10A, ATP11C, ATP5F1A, ATP5MC2, ATP6V0D2, ATP8A1, ATP9B, ATPSCKMT, ATXN3, ATXN3L, ATXN7L3B, AURKA, B3GAT3, B4GALT6, B9D2, BACE1, BAG1, BDKRB1, BEST2, BEST3, BET1L, BEX1, BMAL2, BMPR1A, BMPR1B, BNIPL, BPNT2, BRD4, BRSK1, BSND, BTAF1, BTC, BTNL9, BUB3, C12orf60, C1orf162, C2CD4C, C5orf24, C8orf33, CA5B, CA7, CABLES1, CADPS2, CALM1, CALN1, CALU, CAMK4, CAMSAP2, CAND1, CANX, CAPN1, CAPN10, CAPN5, CAPN7, CARM1, CARNMT1, CASP7, CAT, CBFB, CBX5, CCDC15, CCDC150, CCDC158, CCDC159, CCDC17, CCDC172, CCDC184, CCDC39, CCDC51, CCDC71, CCL26, CCN4, CCNC, CCNI, CCR4, CCSER1, CCSER2, CCT8, CD164, CD200R1, CD209, CD244, CD247, CD28, CD300E, CD38, CD3E, CD4, CD44, CD47, CD84, CD96, CDADC1, CDC14A, CDC23, CDC34, CDC42BPA, CDC42SE2, CDC7, CDH1, CDH13, CDH17, CDK10, CDKN2D, CDKN3, CDR2, CDRT15, CDV3, CDYL, CENPT, CEP135, CEP85, CEP97, CFAP206, CFAP300, CFAP45, CFAP47, CFAP54, CFAP74, CHD5, CHORDC1, CHRD, CIAPIN1, CIRBP, CIT, CLASP2, CLDND1, CLEC17A, CLINT1, CLIP2, CLIP4, CLP1, CLRN1, CMKLR1, CMTM8, CMTR1, CNBD2, CNMD, CNOT3, CNOT6L, CNTNAP1, CNTNAP4, COG6, COLEC12, COMMD7, COPB1, COX11, COX18, CPA6, CPNE3, CPNE8, CPXCR1, CPXM2, CR1L, CRBN, CREB1, CREBZF, CRLF2, CRTC2, CS, CSAG1, CSN2, CSPG4, CTAGE4, CTIF, CTNNA2, CTNNAL1, CTSC, CTSE, CTSS, CX3CR1, CXCL13, CXorf66, CYBB, CYCS, CYLD, CYP20A1, CYP2C8, CYP2U1, CYP4V2, CYREN, CYSLTR2, CYTH3, DAOA, DARS2, DCAF1, DCBLD1, DDA1, DDX18, DDX19A, DDX21, DDX3Y, DDX5, DEDD, DENND2D, DEPDC7, DERL1, DGCR6L, DGKK, DHX15, DHX34, DHX35, DHX57, DIABLO, DIPK1B, DIS3L, DLG2, DLGAP2, DLST, DMC1, DMTF1, DNAAF6, DNAH12, DNAH17, DNAJB12, DNAJB9, DNAJC12, DOP1A, DPP3, DPPA4, DPY19L1, DRG1, DSTN, DTHD1, DUSP10, DUSP12, DYNLT3, DZIP1L, ECPAS, EDNRA, EDRF1, EEIG1, EFCAB12, EFHC2, EFNA1, EFNB2, EIF1AX, EIF2B3, EIF2S1, EIF2S3, EIF3L, EIF4A1, EIF4A2, EIF4B, ELK3, ELL, ELP2, EMCN, EML4, ENKD1, EOLA1, EPB41L5, EPHA3, EPHA4, EPN3, EPS8, EPYC, ERO1B, ETF1, ETNK1, ETS1, EXOC2, EXOC5, EXOG, EXT2, FAH, FAM117A, FAM131A, FAM135A, FAM169A, FAM170B, FAM3A, FAM76A, FAM9A, FAR1, FARP1, FASLG, FASTKD3, FAT3, FBLIM1, FBXO2, FBXO21, FBXO25, FBXO27, FBXO32, FBXO8, FCF1, FCN1, FGD6, FGL2, FKBP1B, FKBPL, FMO1, FMO2, FNDC11, FNTA, FOXK1, FPGT, FRAT2, FRG1, FRMD4A, FRMD8, FRYL, FSIP1, FTO, FYCO1, FYN, FZD10, GABRA3, GABRB2, GALNT11, GALNT18, GARIN6, GAS7, GATA1, GBA2, GCH1, GCNT4, GDI2, GDPD3, GEMIN4, GGT5, GID4, GIMAP4, GIMAP6, GIMAP8, GIPC2, GJA5, GJA8, GJB5, GK2, GK5, GLMP, GLOD4, GLRB, GLS, GLUD1, GNAS, GNG2, GOLGB1, GOLPH3, GOLPH3L, GPBAR1, GPHRB, GPLD1, GPN1, GPNMB, GPR137, GPR171, GPR180, GPR183, GPR65, GPS2, GPX6, GRB10, GRK7, GRPEL2, GRSF1, GSK3A, GTF2A1, GTF2H3, GTF3C2, GUCY2D, GUF1, GUK1, H1-3, H1-6, H2AC1, H2AC14, H2AP, H2BC11, H2BW1, H3C11, H4C2, HACE1, HACL2, HAGH, HAUS4, HAVCR1, HAVCR2, HBQ1, HDAC4, HDLBP, HEATR5B, HECTD2, HELB, HES2, HESX1, HFM1, HHIP, HID1, HLA-DRA, HMG20A, HMGB4, HMGN2, HMX2, HNRNPA3, HNRNPDL, HNRNPK, HOXB2, HOXB3, HOXD11, HP1BP3, HPR, HPS1, HPS5, HPSE, HS3ST3B1, HSD17B12, HSD17B3, HSD3B1, HSPA1A, HSPA1B, HSPA8, HSPD1, HYI, IARS1, IARS2, IBTK, ICA1L, ICE1, ICE2, IDE, IFFO2, IFNA21, IFNA4, IFNA8, IGSF3, IL10RA, IL12B, IL17RB, IL1RAPL2, IL21, IL26, IL2RB, IL36R, IL40, IL6ST, IL7R, IMMT, INF2, ING1, INPP4B, INSIG2, INSL3, INTS14, INTS15, INTS2, ISLR2, ISM2, ITGA4, ITGAV, ITIH3, ITK, ITLN2, ITM2B, JAZF1, JPH1, KANK1, KAT8, KAZN, KCNA3, KCNA4, KCND3, KCNE2, KCNE5, KCNS3, KCTD2, KDM1B, KEL, KIAA0040, KIAA1210, KIAA1958, KIF14, KLC3, KLF12, KLHDC8A, KLHL28, KLHL7, KLRD1, KNL1, KPNA3, KRTAP4-9, L3MBTL4, LAMA4, LAPTM4A, LCE2C, LDB3, LDHAL6A, LGALS9, LGI3, LHFPL6, LHX4, LIMK1, LIN52, LIPI, LIX1L, LMAN1, LOC400499, LPL, LRIG1, LRRC39, LRRC66, LRRIQ3, LUZP2, LXN, LYZ, LYZL6, M6PR, MAB21L3, MAB21L4, MAGEB6, MAGEC2, MAP1LC3A, MAP3K6, MAP3K7, MAPK6, MAT2A, MBD6, MBTPS2, MCCD1, MCEMP1, MCOLN1, MDFIC, MED16, MEP1B, MFSD2B, MGAT4A, MICAL2, MID1, MIER3, MIGA1, MIIP, MILR1, MIMS2, MKX, MLANA, MMD2, MOAP1, MOCS3, MON2, MPC2, MPST, MPV17, MRE11, MRPS35, MS4A7, MSMB, MSMO1, MTA2, MTHFSD, MTMR11, MTMR9, MTX3, MYBL1, MYBPC1, MYH11, MYL1, MYL4, MYL6B, MYOD1, MYOF, MYT1L, NAGA, NARS1, NCBP1, NCDN, NCKAP1L, NDFIP1, NDUFAF7, NECAB1, NECAP2, NEDD1, NEDD4, NEFL, NELL2, NETO2, NEU1, NEUROD1, NEXN, NFIA, NHLRC2, NHLRC3, NKX2-4, NLRP10, NLRP11, NLRP2, NMD3, NME4, NMRK2, NMT2, NONO, NPFFR2, NR1H4, NR3C2, NRAP, NRAS, NRXN1, NT5C1B, NTAN1, NUDT21, NUDT22, NUP160, NUP214, NVL, NXF2, NXF3, OAS2, OBP2B, ODAD4, OGA, OGFOD1, OLAH, OLFML3, OLIG2, OOSP2, OPA1, OPALIN, OPN1LW, OPTN, OR10J5, OR13A1, OR13C3, OR1D5, OR1I1, OR2A1, OR2D3, OR2H1, OR2S2, OR2T6, OR4C16, OR4C3, OR4D2, OR51B5, OR51S1, OR52N2, OR5D14, OR5M8, OR5V1, OR6B3, OR6C4, OR8G5, OR9K2, ORMDL2, OSBPL3, OSBPL6, OSR1, OTOGL, OTUD3, OTULIN, OXCT1, OXCT2, P2RY2, PABPC1, PABPC1L, PADI6, PANK4, PAPLN, PAQR3, PARD6G, PARPBP, PATJ, PAXBP1, PBOV1, PC, PCBD2, PCBP2, PCDH17, PCNX4, PCYT1B, PDCD7, PDCL3, PDE11A, PDE4DIP, PDE8A, PDE8B, PDGFA, PDHB, PDIA3, PDK4, PDP1, PDZD11, PEA15, PEAR1, PER2, PEX11B, PEX6, PGF, PGGT1B, PGM5, PHF23, PHLPP2, PHTF2, PI16, PI4K2B, PIGR, PIGV, PIK3R1, PINK1, PITPNC1, PKD2, PKHD1L1, PLA2G2F, PLA2G4F, PLAC8, PLCH1, PLD4, PLEK2, PLEKHA1, PLEKHA5, PLEKHB1, PLEKHG4, PLEKHS1, PLPP6, PLS3, PMPCB, PNKP, PNMA8A, PNPO, PNPT1, POGLUT1, POLK, POLR1D, POLR1E, POLR2B, POLR3K, POMGNT1, PPDPF, PPDPFL, PPIAL4A, PPIAL4G, PPIL2, PPP1R16A, PPP1R8, PPP3CB, PRAC1, PRAF2, PRDM1, PRDM12, PRG2, PRIMPOL, PRKACB, PRKCH, PRKCQ, PRKX, PRMT3, PRMT5, PRND, PRNP, PRPF3, PRPSAP1, PRR14, PRRG2, PRRT3, PRSS54, PRXL2A, PSMC5, PSMD9, PTGER2, PTGER4, PTGFR, PTGR1, PTGR2, PTGR3, PTH2R, PTMA, PTN, PTOV1, PTP4A2, PTPRG, PTPRN, PTPRZ1, PVRIG, PWP2, PXYLP1, PYGM, PYGO2, PYROXD1, QRFPR, RAB22A, RAB32, RAB36, RAB8A, RABL2B, RABL3, RACK1, RADIL, RAI2, RANBP6, RAP1B, RAPSN, RARRES2, RASD1, RASSF9, RBBP4, RBBP7, RBL2, RBM12B, RBM3, RBM33, RBM41, RBM43, RBM46, RCAN3, RCBTB1, RCHY1, REL, REN, RERE, REST, RETREG1, REXO1, RFTN1, RFX1, RFX2, RFX3, RFX5, RFXANK, RGP1, RGS22, RGS4, RHAG, RHBDD1, RHEX, RILP, RIMKLB, RNASE1, RNF125, RNF151, RNF170, RNF208, RNF215, RNFT1, ROBO3, RORA, ROS1, RPL37, RPLP1, RPS4X, RPS4Y1, RPS6KA6, RRN3, RSPH14, RSPH4A, RSPH9, RSPO2, RTCA, RTL9, RTTN, RUNDC3A, RUNX1, RUNX1T1, RUNX3, RYR3, S100A2, S1PR1, SAA4, SACK1A, SACM1L, SAG, SAMHD1, SAPCD1, SARM1, SAXO1, SCARF2, SCFD1, SCN3B, SCO1, SCP2, SCRN1, SEC16B, SEC22A, SEC23IP, SEH1L, SELENOI, SELENOM, SEMA3G, SEPTIN6, SEPTIN9, SERINC2, SERP2, SERPINA7, SERPINB12, SERPINI2, SETDB2, SFT2D2, SGCE, SGF29, SGIP1, SH2D1B, SH3D19, SH3KBP1, SH3RF1, SH3YL1, SHBG, SHISA7, SHPK, SIDT1, SIGMAR1, SIKE1, SINHCAF, SIPA1L2, SIRPG, SIRT1, SKA3, SKOR1, SLC16A11, SLC16A2, SLC20A1, SLC22A1, SLC22A6, SLC22A7, SLC25A13, SLC25A16, SLC25A32, SLC25A39, SLC26A4, SLC27A2, SLC28A1, SLC2A13, SLC2A2, SLC30A7, SLC30A9, SLC33A1, SLC35A4, SLC38A5, SLC38A9, SLC4A7, SLC6A20, SLC6A7, SLC7A13, SLFN13, SLFN5, SLITRK2, SLITRK6, SLN, SMAP1, SMARCA1, SMARCA5, SMG1, SMIM11, SNAPC4, SNRNP200, SNUPN, SOX4, SP2, SPACA1, SPACDR, SPAG1, SPAG6, SPAG8, SPATA19, SPATA22, SPATA31E1, SPATA31G1, SPHKAP, SPIN1, SPINK1, SPOCK3, SPRYD7, SPTA1, SPTB, SPX, SRI, SS18, SSMEM1, SSR1, SSTR1, ST6GALNAC4, STAC, STAC2, STARD4, STAT4, STEAP2, STIL, STK38, STK39, STT3B, STUB1, STX17, STX18, SUMF2, SYNGR1, SYTL4, TAAR1, TAC3, TAF1B, TAF2, TAF3, TAGLN3, TAS2R31, TAS2R39, TASOR, TBC1D4, TBL1Y, TBP, TC2N, TDRKH, TEAD1, TES, TESC, TESPA1, TEX19, TEX2, TEX29, TEX55, TFEB, THEM4, THEMIS, THOC2, THRB, TIAL1, TIGD1, TLR9, TM7SF3, TMC5, TMCO5A, TMED4, TMEM106B, TMEM123, TMEM128, TMEM135, TMEM168, TMEM39A, TMEM47, TMPO, TMSB10, TMSB4Y, TMTC4, TMX3, TNFRSF19, TNFRSF25, TNFSF18, TNIK, TNKS2, TOMM70, TOR2A, TOX, TP53TG5, TPK1, TPP2, TRABD2A, TRAM1, TRAPPC11, TRAPPC5, TRAPPC6B, TRAT1, TRIM14, TRIM31, TRIM49D2, TRIM59, TRIM68, TRMT10B, TROAP, TRPM1, TSEN15, TSKU, TSPAN3, TSPAN33, TSPAN5, TST, TTC13, TTC28, TTC29, TTC3, TTC39B, TTLL3, TTPAL, TUBB, TUBB6, TUG1, TULP2, TUSC3, TWSG1, TXK, TYR, TYRO3, U2SURP, UBA2, UBA3, UBA5, UBALD2, UBE2G2, UBE2NL, UBE3C, UBP1, UBR3, UCHL5, UFL1, UGT2B15, UHMK1, UNG, UPK3B, UPP1, UQCC3, USP14, USP25, USP35, UTP15, UTY, UVRAG, VEGFC, VGLL3, VN1R2, VN1R3, VN1R5, VPS13C, VPS35L, VPS37C, VPS50, VSIG8, VSTM1, VSTM4, VWA3A, VWCE, WDCP, WDR12, WDR13, WDR17, WDR33, WDR45, WDR64, WDR72, WDR87, WFDC9, WIPI2, WNT2B, WNT3, WNT7A, WSB1, XKR8, XPNPEP2, XPO1, XPOT, XRCC3, YBX1, YBX3, YEATS4, YIF1B, YIPF5, YPEL4, ZBTB14, ZBTB25, ZBTB39, ZBTB40, ZBTB6, ZCWPW2, ZDHHC2, ZFAND1, ZFP3, ZFP42, ZFP57, ZFP62, ZFR, ZFY, ZIC1, ZKSCAN2, ZNF160, ZNF174, ZNF195, ZNF233, ZNF250, ZNF367, ZNF408, ZNF429, ZNF460, ZNF484, ZNF511, ZNF518A, ZNF611, ZNF621, ZNF627, ZNF655, ZNF668, ZNF682, ZNF689, ZNF70, ZNF706, ZNF749, ZNF765, ZNF770, ZNF778, ZNF780A, ZNF787, ZNF804A, ZNF808, ZNHIT6, ZPBP, ZRANB2, ZRSR2
Column: DataSheet_1.xlsx-Sheet1-GSE93606

Paper: PMC8645971 (part 1 of 3)
